Paper: PMC13610169
Gene lists read by software from the paper's tables and supplementary files (Rummagene). Names were converted to human gene symbols, whatever the organism studied; row order is not kept.

Column: ca9-87-789-s001.pdf-0-Node
Genes (10): CCL2, IL6, MMP2, MMP9, NOS3, PPARG, PTGS2, SERPINE1, SPP1, VEGFA
